Source: Rummagene, which extracts columns of genes from supplementary tables. Genes are given as human symbols even where the study used another organism, and not in the table's order.

Genes (9): ALDOA GAPDH GSDMD JAK1 KEAP1 LDHA NLRP3 RIPK3 TFEB
Column: main.nxml-Table_4-Protein

Paper: PMC11026845
